Source: Rummagene, which extracts columns of genes from supplementary tables. Genes are given as human symbols even where the study used another organism, and not in the table's order.

Genes (7): GAPDH, HK1, KISS1, KISS1R, LDHA, SLC2A1, SLC2A3
Column: 40170_2025_398_MOESM5_ESM.docx-1-Gene

Paper: PMC12175464
